Paper: PMC7789663
Gene lists read by software from the paper's tables and supplementary files (Rummagene). Names were converted to human gene symbols, whatever the organism studied; row order is not kept.

Column: 13046_2020_1810_MOESM7_ESM.xlsx-Sheet1-Supplemental_Table_1_List_of_primary_antibodies
Caption: BSA (Sigma, St Louis, USA), the membranes were incubated with primary antibodies (Supplementary Table **S1**)  Additional file 7: Table S1. List of primary antibodies
Genes (9): GAPDH, CCN2, EGFR, MMP9, SLC1A3, PDCD6IP, AKT1, TSG101, CD9
